Paper: PMC8473900
Gene lists read by software from the paper's tables and supplementary files (Rummagene). Names were converted to human gene symbols, whatever the organism studied; row order is not kept.

Column: Table_1.XLSX-Supplementary_Table_1-IMConn
Caption: and then displayed as a heatmap (Figure 4A). The midnight-blue module, containing 240 genes (**Supplementary Table 1**)  All genes from the midnight-blue module and their expression levels in each sample  Click here for additional data file
Genes (239): ABAT, ABCC3, ABHD12, ACAA1, ACER2, ACOT11, ACP6, ACSF2, ACSL5, ADCY6, ADIRF, AKR1C3, ALDH4A1, ANXA10, ANXA9, AQP3, ARHGAP27, ARSD, ASIC1, ATP8B1, B4GALNT1, BAMBI, BCAS1, BCAT2, BHLHE41, BHMT, BLCAP, BTBD16, C1orf116, CAPN5, CAPN8, CAPNS2, CAPS, CARD11, CASQ1, CD109, CD96, CDC25B, CDC50B, CEBPA, CEMIP2, CGN, CLMB, CNGA1, COMT, CRACR2B, CROT, CRTAC1, CTSE, CTSH, CXADR, CYP2J2, CYP4B1, CYP4F22, DEGS1, DEGS2, DENND2D, DHRS2, DHRS3, DNAH17, DNAJA4, DUSP2, ELOVL4, ENTPD3, EPB41L1, EPN3, ERBB3, ERLN, ERP27, FABP6, FAM174B, FAM181B, FAM216A, FAM3B, FAM3D, FBP1, FGD1, FGD3, FGFR3, FKBP5, FNBP1L, FNDC11, FOXA1, FOXQ1, FUCA1, FXYD3, GAL, GATA2, GATA3, GDPD5, GGT6, GLTP, GNG4, GPR15LG, GPRC5C, GPX2, HAS3, HES1, HMGCL, HMGCS2, HOMEZ, HOXD1, HSD17B2, ID1, IL20RA, IL9R, ILDR1, IMP3, KCNN4, KIAA1217, KRT7, LDAF1, LPCAT4, MAGI1, MAOA, MAP7, MEAK7, MECOM, MGST2, MICAL2, MKRN1, MMEL1, MSANTD3, MST1R, MSX2, MUC20, MYCL, NCR3LG1, NHSL3, NIPAL4, NPAS2, OCEL1, OVOL1, PAFAH2, PALM3, PAQR7, PAQR8, PARP4, PHF19, PHGR1, PIERCE1, PIK3IP1, PLA2G10, PLCD1, PLCD3, PLCE1, PLEKHA7, PLEKHG6, PLEKHH1, PPARG, PPFIBP2, PPL, PRKCD, PROM2, PSCA, PTK6, PTPRU, RAB11A, RAB15, RADX, RAI1, RALBP1, RALGPS1, RAP1GAP, RAPGEFL1, REEP6, RHBDL2, RHOU, RNF128, RRAGD, S100P, SCNN1B, SCNN1G, SH3RF1, SIDT1, SKAP1, SLC14A1, SLC22A5, SLC23A2, SLC29A3, SLC30A2, SLC37A1, SLC37A2, SLC43A3, SLC44A2, SLC44A3, SLC52A3, SLC9A1, SLC9A2, SLC9A4, SMAD3, SMAD6, SNCG, SNX31, SORL1, SPINK1, SSH3, ST3GAL4, ST3GAL5, STN1, SYTL1, TBX3, TEAD4, TESC, THEM6, TINAGL1, TJP3, TMC4, TMC7, TMCO4, TMEM125, TMEM154, TMEM62, TMEM97, TMEM9B, TMPRSS2, TNFAIP2, TNFRSF21, TNNC1, TOB1, TOX3, TRAK1, TRIM62, TRNP1, TSPAN14, TST, UCHL1, UPK1A, UPK2, UPK3A, USP13, VGLL1, VIPR1, VSIG2, ZNF440, ZNF552, ZNF816, ZNF823, ZSCAN4
